Gene lists read by software from the paper's tables and supplementary files (Rummagene). Names were converted to human gene symbols, whatever the organism studied; row order is not kept.

Genes (11): HDAC1 HDAC11 HDAC3 HDAC4 HDAC5 HDAC6 HK1 HK2 LDHA MCTS1 TPI1
Column: JCMM-24-7789-s001.docx-1-Gene
Caption: of the catalogue and batch numbers of commercially procured reagents is provided in Table **S1**  Supplementary Material  Click here for additional data file

Paper: PMC7348170
